Gene lists read by software from the paper's tables and supplementary files (Rummagene). Names were converted to human gene symbols, whatever the organism studied; row order is not kept.

Genes (313): ABAT ABCA4 ABL1 ABT1 ACKR2 ACSL3 ADAM19 ADCY8 ADRM1 ANO2 ANXA6 APLP2 APOBEC3F AQP1 ARHGAP8 ARID1B ARL6IP5 ART3 ATF5 ATP5MG ATP6V1B2 ATP6V1D ATP8A2 ATPAF1 B3GNT5 B4GALT7 BCAS2 BICDL1 C17orf75 C1QBP C1RL CACNA1C CAPN2 CARMIL1 CARMIL2 CASP7 CBX6 CCDC163 CCDC32 CCDC57 CCDC9B CCNJ CD44 CD9 CDKL2 CEND1 CFAP91 CFAP97 CHAF1B CHEK1 CHLSN CLN6 CNDP1 CNOT7 COG5 COLQ COMMD2 COTL1 CPNE3 CRB2 CREBZF CRHBP CSF1R CSKMT CYFIP2 CYP3A5 CYSLTR2 DCLRE1A DCPH1 DCUN1D2 DDRGK1 DDX60L DENND2A DERL2 DKK3 DLL4 DLST DNAH2 DNAJB12 DNAL1 DNM3 DOCK1 DPY30 ECSIT ECT2 EFNA3 EIF5A2 EMC3 EME2 ENAH EPG5 EXO5 EXOC1 FAM120A FBXW8 FGD1 FNBP1L FOSL2 GAD1 GALNT18 GBP2 GOLGA7 GOLM2 GPR160 GPR87 GPRIN1 GRAMD2B GRID2 GRM3 GSTM3 GTF2E2 GTF3C4 H2BC12 HACL1 HCFC1R1 HCK HNRNPUL2 HSDL1 IGDCC3 IGFBP7 IL17RD INA ITPA ITPRID2 JAGN1 KCNA5 KCNAB2 KCNH5 KCNQ3 KDM5B KHDC1 KIF14 KIF20A KIF26A KLF5 KLHL21 KLHL36 KMT2D KPNA3 KRT8 LACTB LAMA3 LIN37 LMTK2 LZTS3 MACF1 MAML1 MAP1LC3B MAP7D2 MGA MGAT5 MIEN1 MORC3 MRFAP1 MRPS25 MSANTD3 MSI1 MTCL2 MTF2 MTFR1 MTMR3 MYH3 MYO1E MYO6 N4BP1 NAV1 NDRG2 NDUFV1 NELL1 NLRP3 NPIPB11 NPM3 NRP1 NSD3 NT5C2 NUDT13 NUDT9 NUP50 OARD1 OLA1 OSBPL9 P4HTM PARL PARP4 PARVG PCED1A PDCD2 PDGFB PDZD7 PECAM1 PEX2 PFKFB4 PGGT1B PGK1 PIGC PIK3IP1 PIP4K2A PIP5K1C PLB1 PLEK PLEKHA6 PLEKHH1 PMM2 PPARG PPIA PPP1R12A PPP2R5A PRDX3 PREB PRR14L PRUNE2 PSMC1 PSMD7 PTHLH PTPN2 PTPRN2 PTPRR RABIF RACGAP1 RAPGEF1 RBAK RBKS RBMX2 RBP7 RCBTB1 REXO4 RFC2 RMDN3 RNF169 RNF185 RNF6 RRAGA RUSC1 RWDD1 SACS SAMHD1 SEH1L SEPTIN11 SEPTIN4 SERTM1 SETDB2 SH2D4A SHISA5 SHKBP1 SIRAL2 SLC12A8 SLC29A3 SLC38A10 SLC4A11 SLC6A13 SLC7A2 SNN SNTB2 SOX30 SPARC SPDYE3 SPTLC2 SRR SSH2 SSH3 STAMBP STAMBPL1 STIL STK32C STMN3 STMN4 SUDS3 SWSAP1 SYNPO SYTL2 TACC2 TAGAP TAX1BP1 TCEAL8 TCOF1 TEKT2 TFRC THG1L TMEM101 TMEM87A TOMM22 TRAK1 TRAPPC4 TRIAP1 TRIM35 TRIM44 TRIM5 TRIM7 TSACC TTC39C TWNK TXNDC11 UPP2 USP15 USP2 VAV2 VDAC2 WDR45B WNT5B XPNPEP3 ZIK1 ZKSCAN2 ZMYND12 ZNF391 ZNF449 ZNF487 ZNF600 ZNF626 ZNF627 ZNF638 ZNF737 ZNF785 ZNRD2
Column: mmc2.xls-Table_S10-Unnamed_1

Genes (252): ABCD3 ABCD4 ACCS ACOT7 ACSL3 ACTR1A AHNAK AKT1S1 ALDH1A2 ALDOC ALMS1 ANKRD13A ANTXR1 AOC2 APH1B APLP2 ARFIP2 ARG2 ARHGAP1 ARHGAP33 ARMH3 ASPG ATAD3A ATP2A1 ATRNL1 BANP BEAN1 BORA BTBD1 C1QL1 C1R C1orf216 CACNA1H CAND1 CARNS1 CCDC9B CCNB1IP1 CCND2 CCT3 CDK10 CHN1 CLBA1 CNDP2 COL4A1 COPS7A CORO1C CPT1A CPT1C CRABP2 CTF1 CTSK DCTN5 DDX27 DNAJA2 DOT1L EBF4 ECSIT EFNA3 ENDOU EPC1 EPS8L2 EXOC6B FBRSL1 FBXL19 FBXW4 FOXJ3 FOXO6 FRRS1 GCN1 GGT7 GLMP GPI GPX7 GRIN2D GYS1 H2AC25 H2BC21 HDLBP HECTD2 HIC1 HIF1AN HSPG2 HYOU1 IAH1 IDH3B IFT52 IGLON5 IKBKE INAFM2 ISCU KAT8 KCNIP2 KCTD5 LAD1 LDLRAD4 LIG1 LPAR2 LPIN3 MAP1A MAP4K3 MEGF6 MIB1 MISFA MMP24 MOK MOV10 MPP3 MPV17L2 MRPL33 MRPS23 MTIF3 MTLN MTPAP MVK MYG1 MYL2 MYO1F NCOR2 NDUFS7 NEK2 NFIC NHERF2 NIPAL3 NLRC5 NPM3 NR1D1 NSRP1 NUCB1 NUDT5 NUPR1 NUSAP1 OBSCN ORC1 ORMDL2 OXA1L PABPC1L PACSIN3 PAQR6 PBXIP1 PDCD11 PDE8A PDPK1 PEAK1 PELP1 PIGS PIMREG PLIN4 PLPPR3 POLE POLR1B PPFIA4 PPP2R5C PRDM16 PREX1 PRKACB PRR11 PRR36 PSMD4 PVR PYCR2 RAMP1 RANBP2 RASD1 RASSF8 RBBP6 RIMBP2 RNASE1 RPRD2 RRM2 RSAD1 RTEL1 RTN4 RUSF1 SCD SCG2 SCYL2 SDHB SELENBP1 SEMA4C SESTD1 SEZ6L2 SFSWAP SH3PXD2A SHC2 SLC16A3 SLC25A33 SLC37A4 SMG9 SMNDC1 SMPD1 SMYD3 SNN SPAG5 SPOCK2 SPSB2 SPTBN2 SPTBN5 SRP14 STMN1 STN1 STRA6 SULT1C4 SUPT16H SUPT5H SWAP70 SYT11 TAF5 TBC1D15 TEAD2 TEFM TFAP4 TK1 TLE5 TMCO4 TMED5 TMEM204 TMEM9 TMT1B TOX4 TPD52L2 TPRG1L TPX2 TRAF4 TRAP1 UBE4A USP6NL UTP18 VAMP2 VAMP4 VDR VSIR WDR18 WDR43 WDR73 WNT5B YARS1 YES1 YIF1A ZBED5 ZCCHC14 ZDHHC20 ZDHHC5 ZFP69B ZHX3 ZNF140 ZNF263 ZNF497 ZNF518A ZNF75A ZNF84 ZNF93 ZPR1
Column: mmc2.xls-Table_S11-Unnamed_1

Genes (213): ABCC3 ACOT1 ACP6 ACVR2B ADAMTS13 ADAMTS7 ADIPOR2 AMDHD2 ARF4 ARHGAP8 ARL6IP6 ATP5PO ATXN7L3 AXL BOLA2B BTBD9 C1orf216 C22orf23 CABLES1 CABLES2 CAMK2N1 CARHSP1 CASP10 CCDC122 CCDC71 CCDC9B CCNT2 CD320 CD9 CDHR5 CERS4 CHD3 CHIC1 CIART CNPY4 CRK DCTN3 DDX28 DENND6A DGKD DNAJC17 DOP1B DRC3 DUOX2 DUOXA2 DUS4L DUSP18 DYNC2I1 EBAG9 EFCAB6 EFNA2 EIF3E ENTPD5 EPHX1 ETV6 FASTKD2 FER1L6 FKBP11 FKBP9 FPGT GAB1 GATAD2A GEM GFOD1 GGA2 GJC2 GOSR1 GRWD1 H2AC11 H3C8 H4C3 HEBP2 HEXIM1 HIF1A HIKESHI HLCS HSPA13 HYLS1 IFITM2 IFT140 INTS8 ITGA7 KATNB1 KCNMA1 LDLR LGI4 LIPC LMTK3 LSM12 LUC7L2 MAGT1 MAMDC4 MAML1 MANBAL MAPRE2 MCAT MCTP2 MDM4 MED12L MED22 MED27 MFF MFNG MPP2 MRPL4 MRPS6 MTF2 MTMR9 MXD3 MYLK MYO1H NDUFAF1 NFAM1 NFIB NHLRC2 NME7 NOC4L NOXRED1 NPM1 NPTX1 NPTXR NT5C3A NUTF2 NXPE3 OGDH OGG1 OTUD3 PCDHB5 PCGF6 PCMT1 PCP2 PDE3B PDLIM5 PDPR PHLDB1 PIH1D1 PIPOX PLEKHA1 PODXL2 POLR3K PPIG PPP1CB PRKACB PRPF40A PSMG2 PXMP4 RAB20 RABEP2 RAP1B RASIP1 RC3H1 REPS1 RIBC2 RIOK3 RNF183 RP9 RPL24 RPUSD2 RRM2 SARS2 SAXO4 SETX SIRAL2 SLC17A5 SLC25A19 SLC25A39 SLC35A3 SLC35E4 SLC5A3 SLC5A9 SLC9A1 SLC9A8 SLK SORBS2 SPINK1 SPTBN2 STAT3 SUPT7L SURF6 SYNJ1 SYT1 TACC1 TAMM41 TEAD1 TFG THBS2 TLK1 TMEM106A TMEM150B TMEM41A TNFSF10 TPK1 TSC1 TTF1 TTLL2 TVP23C UBA6 UNC5B USP10 USP40 USP53 VAV2 VSTM5 WDR5 XPC ZDHHC20 ZNF112 ZNF396 ZNF429 ZNF512 ZNF552 ZNF618 ZNF684
Column: mmc2.xls-Table_S12-Unnamed_1; mmc2.xls-Table_S18-Supplementary_Table_S18_The_genes_regulated_by_susceptible_SNPs_in_intestinal

Genes (236): ABL2 ABLIM1 ACKR2 ACOT13 ACTB ADPRH AFAP1L1 AGGF1 ALDH18A1 ALPL ANKLE2 ANKRD13A AP1M2 ARHGEF37 ARID3A ARRDC2 ATF5 ATP12A B4GAT1 BARX2 BATF3 BCAN BCAR3 BCL2L15 BNC1 BRD3 BRI3 C11orf16 C1S CBX7 CCDC138 CCDC186 CCND3 CD44 CD55 CD58 CDC25C CDC45 CDH6 CDKL2 CDKN2B CDR2 CENPP CFAP20 CFLAR CGAS CHGB CKAP5 CLDN6 CLUL1 DDAH1 DDN DDX5 DLD DLL4 DLX3 DLX4 DNAH14 DNAL1 DNM3 DR1 E2F8 EGR2 EMP2 ENTPD5 ENY2 EPHX1 ESRP1 ETAA1 EVA1C FBLN7 FBN2 FCN3 FHL2 FLT4 FMNL1 FNBP1 FOSL1 FOSL2 FREM2 FST GANC GDF9 GPR176 GPX3 HBEGF HEG1 HNRNPC HNRNPL HOXA5 HPCAL1 HSD17B6 ICAM2 IFIT5 IFRD1 IGFBP4 ITPRIPL1 JPH3 KALRN KANK2 KCNG1 KIAA1958 KLHDC10 KMT2A KRTCAP2 LATS2 LBH LDLR LIPT2 LRP4 LRPPRC LRRC8A MAFF MAP3K5 MARCHF3 MCAT MEIOC METTL3 METTL6 MEX3A MEX3D MGME1 MICAL2 MICOS10 MLKL MMP10 MMRN2 MTHFSD MUL1 MYLK N4BP1 NCAPG2 NCOA6 NDUFS3 NFIX NFKBIZ NLRC4 NLRC5 NR4A3 NSUN4 NTNG2 NUBP1 NUSAP1 OASL OMG OTUD3 PABIR3 PABPC4 PARP12 PARP4 PCED1B PDE4A PDGFB PDPR PGAP4 PKNOX1 PLA2G4C PLD6 PLEKHA4 PLEKHH1 POLDIP3 POLQ PPP3CC PPP3R1 PRDM8 PRNP PTPRJ QPRT RABGAP1L RBM14 RCL1 RFTN1 RHPN2 RMC1 RNF114 RUBCN SARM1 SBF2 SCMH1 SEC14L1 SEL1L SEMA4G SETDB2 SETX SLC34A2 SLC35F2 SLC44A3 SMARCAD1 SNAP23 SNU13 SPAG5 SPARC SPC24 SPG11 SPMIP8 SRGAP3 SRR SRSF1 SRSF2 SRSF7 STAT2 STMN1 TACC1 TATDN2 TCOF1 TET3 TEX14 THRB TLL2 TLN2 TM6SF1 TMEM158 TMEM43 TOE1 TRIM16 TSPAN10 TSPAN33 UBE2D4 UQCRHL WARS1 WEE1 WRNIP1 YEATS2 YRDC YY1AP1 ZFYVE26 ZNF253 ZNF350 ZNF391 ZNF439 ZNF487 ZNF713 ZNF776 ZNF84 ZNFX1 ZNRF3
Column: mmc2.xls-Table_S13-Unnamed_1

Genes (288): ABCA4 ABCA7 ACOT4 ACSS2 ACTRT3 ADAMTSL4 AFAP1L1 ALDH3B1 ALS2CL AMPD3 ANKRD29 ANKRD40 ANO7 ANO9 AP1S3 AP5B1 APOD ARCN1 ARHGEF35 ARHGEF37 ARL3 ARMC2 ATP2C2 ATP5MC3 ATP9A B4GALT1 BABAM2 BCL10 BCL2L11 BCL2L12 BMP2 C19orf47 C2orf68 CA2 CAB39L CABYR CASC3 CCDC137 CCDC51 CCL22 CCT2 CCT3 CDT1 CEACAM19 CFAP36 CFAP43 CHD7 CKS1B CNIH4 COA7 COMT COQ4 CORO1A CRABP2 CREBBP CRIM1 CSGALNACT1 CSNK1E CSTA DCAF11 DERA DIS3L DNAJC17 DPH1 DYNC2I1 E2F6 ECHDC3 EDIL3 EDN2 EFCAB6 EHF EMP2 ENAH ENTR1 EPHX2 ETNK2 EVI5L EZR F3 FAAP100 FBXL12 FBXL18 FEZ1 FHIP2A FHL2 FNBP1 FOCAD FOXO1 FUS GABARAP GBGT1 GGT7 GM2A GNB5 GOLGA3 GRK4 GTPBP3 HECA HELLS HEY2 HGH1 HSD17B12 HTRA1 IFT88 INCENP INO80 IQCH ITGAE ITGB4 ITPA KAZN KDF1 KDM2B KIFC3 KLF2 KLHL18 KLHL26 KRT5 KYAT1 LHFPL6 LIFR LRP2BP LRRC23 MAMSTR MAN1B1 MAN2B2 MANEAL MAPDA MAPKBP1 MATN2 MBLAC1 ME3 MED20 MEMO1 MEPCE METTL13 METTL25B MGST3 MICAL2 MKS1 MPZL2 MSRB1 MTAP NDRG4 NELFB NKTR NLN NME3 NOA1 NOP56 NSD2 NUDT5 NUDT8 NUP35 NXN OAS3 OAZ3 ODAD4 OLFM2 PAFAH1B1 PAFAH1B2 PAICS PAK6 PALMD PCED1B PDK4 PELP1 PEX11G PEX13 PGM2 PICALM PITPNM3 PLBD2 PLCD3 PMPCB PNO1 POLG POLR2J3 PPAN PPFIBP2 PRKAB2 PRMT1 PRRC1 PRRT3 PSAP PSMG2 PTPRN2 QSOX1 RAB3D RABL2B RARS2 RBBP5 RBSN RCL1 REEP5 RFWD3 RHEBL1 RMI2 RNF111 RNF4 RPL34 RPL9 RPS5 S1PR5 SACK1F SAP30BP SCNN1B SCPEP1 SEC31B SERPINB1 SH2B1 SH3GLB1 SH3RF3 SHROOM3 SLC16A12 SLC25A37 SLF2 SLX4 SNCA SND1 SNUPN SOAT1 SPAG9 SPHK2 SPINK5 SPMIP8 SQSTM1 SRSF9 SSC4D STX17 SULT2B1 SYNJ2BP TACSTD2 TAF8 TAF9B TBC1D19 TEX261 THOC6 TIAL1 TIMELESS TIPARP TMEM14A TMEM170B TMEM242 TMEM42 TMEM50A TNFSF9 TOMM40 TOMM5 TPM4 TRAF3 TRAF5 TRIM3 TRIM38 TRMT61A TRPM4 TRPV4 TSG101 TSPOAP1 TUSC1 TXNRD2 TYMS UMPS UTP18 VAV2 VHL WASF2 WDFY1 WDR37 WDR5 WNT7A WWTR1 YWHAH ZBTB39 ZCCHC9 ZDHHC5 ZHX3 ZMPSTE24 ZNF223 ZNF319 ZNF408 ZNF446 ZNF703 ZNF77 ZNF83 ZNHIT2 ZNRF3 ZSCAN21
Column: mmc2.xls-Table_S14-Supplementary_Table_S14_The_genes_regulated_by_susceptible_SNPs_in_airway

Genes (1270): ABCB9 ABHD6 ABL1 ABO ACAD9 ACADM ACADVL ACAT2 ACBD6 ACE ACOT4 ACOT7 ACRBP ACTB ADAMTS10 ADAMTS4 ADCY3 ADCY6 ADCY9 ADGRD1 ADGRE1 ADGRE3 ADGRG1 ADGRG3 ADI1 ADM5 ADORA2B ADPRH ADRA2A AFG3L2 AGFG2 AIMP2 AIP AJAP1 AK8 ALCAM ALDH2 ALDH3B1 ALDH7A1 ALDOC ALOX12 ALS2CL AMBRA1 AMDHD1 AMPD3 ANKLE1 ANKRD13A ANKRD24 ANKRD37 ANKRD39 ANKRD52 ANKRD9 ANLN AP1B1 APOBEC3B APOE ARAP1 ARAP3 ARCN1 ARHGAP17 ARHGAP35 ARHGEF2 ARHGEF37 ARID3A ARMC9 ARMCX1 ARPC2 ARPC5L ASAP1 ASB8 ASCC1 ASPSCR1 ATAD3C ATF7IP2 ATG13 ATL2 ATN1 ATOX1 ATP1B2 ATP6V0B ATRN ATXN7L3 AURKB B3GNT4 B3GNT8 B4GALT1 B4GALT5 BAHD1 BAMBI BATF2 BATF3 BBOF1 BCL2L11 BEGAIN BEST1 BEX5 BHLHA15 BIRC5 BPNT1 BRD3 BRPF1 BTN2A2 BTN3A1 BTN3A2 BTN3A3 BUB1 BUB1B C10orf105 C12orf76 C15orf40 C19orf73 C19orf84 C1QC C1QTNF4 C1RL C1S C1orf116 C1orf198 C1orf216 C2CD2 C2orf68 C3orf62 C9orf78 C9orf85 CABP5 CACFD1 CACNA2D2 CACNA2D3 CACNB4 CALHM2 CALU CAMKK1 CAMSAP1 CAMSAP3 CAND2 CAPN12 CAPN3 CARD9 CARMIL1 CARMIL3 CARNMT1 CASS4 CAV2 CAVIN3 CBLN3 CBR3 CBX2 CBX4 CBY1 CCDC107 CCDC121 CCDC137 CCDC141 CCDC149 CCDC18 CCDC200 CCDC32 CCDC7 CCDC9B CCER2 CCNB2 CCND2 CCR2 CCR5 CCR6 CCR9 CCRL2 CD209 CD22 CD34 CD69 CD7 CD72 CD83 CD8B CD93 CDC14A CDC25A CDC42BPA CDC45 CDC6 CDCA2 CDCA5 CDCA7 CDH23 CDK10 CDK11A CDK2AP2 CDKN2A CDON CDS2 CDT1 CEACAM19 CECR2 CENPA CENPH CENPK CENPN CENPO CENPP CENPU CEP164 CEP68 CFAP46 CHMP4B CHMP5 CHODL CHST15 CINP CKAP2L CKB CKS1B CLEC12B CLEC16A CLEC17A CLEC1B CLEC4F CLIP2 CLN5 CLSPN CLU CNIH4 CNN2 CNNM4 CNPY4 CNR1 CNRIP1 COL18A1 COL7A1 COMMD7 COTL1 COX18 COX7A2 COX7B CPNE1 CPSF6 CREBZF CRELD2 CRIP2 CRISPLD2 CSDE1 CSGALNACT1 CSRNP1 CSRP1 CST7 CTBP1 CTNNBIP1 CTPS2 CTSD CTTN CUTC CUX1 CX3CR1 CXCL5 CXXC5 CYB5A CYP4F12 CYSLTR2 CYTH3 DAGLB DAZAP1 DBNDD1 DCAF7 DCP1B DDX27 DDX31 DDX51 DESI1 DFFB DGAT2 DGCR2 DGKH DHDH DHFR DHTKD1 DISC1 DISP2 DLEU7 DNAAF1 DNAI2 DNAI4 DNAJC14 DNAJC5 DNAJC9 DNASE1 DNLZ DNM2 DNMBP DNMT1 DNTTIP2 DOC2A DOP1B DPCD DPEP2 DPY19L3 DRC2 DRC7 DRG1 DTL DTX4 DUSP10 DYNC2I1 DYNLRB1 DYNLT1 DYRK2 E2F2 EBI3 ECE1 ECHDC2 ECHDC3 ECM1 EDAR EEF1A1 EEF1D EFCAB14 EFCC1 EFNA4 EFR3A EGLN2 EHD2 EIF2AK2 EIF2S2 EIF4A1 EIF4G1 EIF5A EIF6 ELAVL1 ENDOD1 ENG ENO3 ENOX2 ENTPD1 EP400 EPB42 EPS8L1 ERFE ERGIC1 ERLIN1 ERMARD ERN1 ESCO2 ETFB ETS2 ETV3 EVI2B EZH2 F2RL3 FAAH FAAP24 FADS1 FAH FAHD1 FAM111B FAM120A FAM120AOS FAM168A FAM193A FAM20A FAM222A FAM222B FAM241B FAM53A FAM53B FAM78A FANCB FANCD2 FANCG FAXDC2 FBH1 FBXL14 FBXO42 FBXO44 FBXW4 FCGR2C FCGR3A FCMR FDXR FEZ1 FHL2 FITM1 FKBP3 FKBP8 FLT3 FLYWCH1 FOXK1 FOXN2 FOXRED1 FPR2 FPR3 FRRS1 FSTL4 FUT7 FXYD7 FYCO1 G3BP2 GAA GABARAPL1 GALK1 GALR2 GAMT GARRE1 GAS6 GAS7 GBGT1 GDF9 GFI1B GFOD1 GFPT2 GGCT GGPS1 GHRL GINS1 GINS2 GLMP GMNN GMPR GNG11 GNG7 GNMT GNPDA1 GNPNAT1 GOLGA2 GOLGA3 GOT2 GP9 GPATCH2L GPLD1 GPN3 GPR157 GPR55 GPR88 GPS2 GPSM1 GPX3 GRIN2D GRIN3B GRN GRTP1 GRWD1 GSDMA GSE1 GSPT1 GSTM4 GTF2I GTF3A GTF3C4 GTSE1 H2AC6 H2BC5 H2BC9 H3C10 H3C6 HAPSTR1 HARBI1 HAVCR1 HBA1 HBA2 HCAR2 HCCS HDAC11 HDLBP HECA HERPUD2 HESX1 HEXIM2 HIGD1A HINFP HIVEP1 HJURP HMGCL HMGN4 HNMT HNRNPA1 HNRNPC HNRNPF HNRNPH1 HNRNPUL2 HOMER3 HPCAL1 HPGDS HPS5 HROB HSBP1L1 HSD11B1L HSD17B10 HSP90AA1 HSPG2 HUS1 HYOU1 IFITM2 IFT140 IFT43 IFT52 IFT81 IGF1R IGFBP2 IGFLR1 IL10 IL10RA IL17RC IL18BP IL1R1 IL21R IL23R INAFM2 INIP INKA2 INO80C INO80E INSR IP6K1 IQSEC1 ISYNA1 ITGAD ITGB1 ITGB3BP ITGB5 ITK ITLN1 ITPKB ITSN1 JADE2 JSRP1 JUND KANK3 KANSL2 KAT7 KCNA2 KCNG1 KCNG2 KCNIP2 KCNK12 KCNN3 KCNT1 KCTD17 KDM4D KDM5A KIAA0513 KIF15 KIF18B KIFC3 KISS1R KLF1 KLHL21 KLHL22 KLHL26 KLHL5 KLHL6 KNL1 KNSTRN KPNA1 KRABD2 KRAS KRT10 LAMC3 LBH LCMT2 LCN12 LCN2 LDLRAD4 LEKR1 LEPROT LHX4 LILRA6 LILRB2 LIM2 LIMCH1 LIMD1 LIN52 LIPT2 LITAF LOXL1 LRG1 LRIG2 LRMDA LRP8 LRPAP1 LRRC20 LRRC23 LRRC25 LRRC8B LRRFIP1 LSM1 LSM11 LSMEM1 LY9 LYAR LYZ LZTFL1 MAML1 MAML2 MAML3 MANSC1 MAP1S MAP3K11 MAP3K13 MAP3K8 MAP4K2 MAP6D1 MAPDA MAPK9 MAPKAP1 MATCAP1 MATN2 MAX MCEMP1 MCM7 MCTS1 MED20 MED22 MED7 MELK MEOX1 MEPCE METTL16 MFHAS1 MFSD2B MICALL2 MIEF1 MIEF2 MIOS MIPEP MIS12 MIS18A MKI67 MKRN2 MLH3 MLYCD MMP17 MMP25 MOCS2 MOCS3 MORN2 MOXD1 MPO MPZL2 MPZL3 MRNIP MRPL43 MRPL44 MRPS14 MRPS15 MRPS31 MS4A4E MS4A6A MSRB3 MTHFD2L MTIF2 MTMR14 MTURN MUC1 MVD MX1 MXRA7 MYC MYCL MYLK MYNN MYO18A MYO1F MYRF MZB1 NAT10 NAXD NBEAL2 NBL1 NCAPD2 NCK2 NCKIPSD NDC80 NDST1 NDUFA10 NDUFA11 NDUFAF1 NDUFAF7 NDUFB4 NDUFB8 NDUFS3 NEDD9 NEK2 NFAM1 NFASC NFIX NFKB2 NGRN NIBAN3 NIM1K NINJ2 NIPAL4 NIT2 NLRC4 NLRP6 NME1 NME2 NMUR1 NOD1 NOL7 NOTCH3 NOXA1 NPC1 NPDC1 NPM1 NPM3 NPR2 NPTX1 NPTXR NR2C2 NR4A2 NSD2 NSL1 NSUN4 NTMT1 NTPCR NTRK1 NUCB1 NUCLEOLIN NUDT5 NUP133 NUP214 NUP54 NUP85 NXPE3 OAZ1 OCRL ODAD3 OGFOD1 OIP5 OLA1 OLFM1 OLIG1 OLR1 ORAI1 ORAI3 ORC1 ORMDL3 OSBP OSBPL5 P2RX6 PAK4 PAK6 PAPOLA PATZ1 PAX8 PBXIP1 PCBD1 PCBD2 PCDHGC3 PCED1B PCLAF PCNA PCNP PCP2 PCSK4 PCSK6 PCSK7 PCYOX1L PDCD11 PDE4B PDE6G PDIA5 PDPK1 PDPR PDXK PEAK3 PEAR1 PELI1 PET100 PEX26 PF4V1 PFAS PFKFB3 PFN2 PHACTR1 PHF20 PHF23 PHLDA3 PHYHD1 PI4K2B PID1 PIEZO1 PIGG PIGL PIGP PIGV PIGZ PIK3C2B PILRB PITPNC1 PKIG PKMYT1 PKN3 PLA2G12A PLB1 PLBD2 PLD6 PLEK2 PLEKHA1 PLEKHA6 PLEKHG2 PLK3 PLVAP PLXNA1 PNMA1 POC1A POFUT2 POLA2 POLB POLE3 POMP POMT1 POP5 PPFIA4 PPFIBP2 PPIB PPP1R13B PPP1R14A PPP1R15A PPP1R2B PPP1R3E PPP4R3A PREX1 PROCA1 PROCR PROSER1 PROSER2 PRPF4 PRRG4 PRRT4 PRSS21 PRSS57 PRXL2A PSAT1 PSMB2 PTCH2 PTCRA PTGIR PTGR1 PTGR2 PTK6 PTMS PTPA PWWP2B PYCR1 PYGO2 QSER1 RAB11FIP5 RAB29 RAB2B RAB3D RABEP2 RAC1 RAD51C RALGDS RASA4 RASAL1 RASSF7 RBBP8 RBBP9 RBM11 RBM12 RBM17 RBM25 RBM5 RBPMS2 RCBTB1 RCHY1 RCL1 RECQL4 REL RETREG3 REXO1 RFC2 RFWD3 RFX5 RGL1 RGL3 RGL4 RGS12 RGS3 RHBDL1 RHCE RHD RHEX RHNO1 RHOBTB3 RIMKLB RIN1 RIPOR3 RMI2 RNASE1 RNF130 RNF135 RNF157 RNF185 RNF212 RNF216 RNF227 RNF4 ROM1 ROR1 RPAP3 RPEL1 RPH3A RPL17 RPL21 RPRD2 RPS10 RPS27L RPS6KA2 RRAS RRAS2 RRM2 RRP7A RSPH4A RSRP1 RTCB RTL8B RUFY1 RUFY2 RXRA RYK RYR2 S100A5 S100B S100Z S1PR2 SAMD14 SAMD9 SAR1A SART3 SCARB2 SCN1B SCUBE1 SDC4 SDCBP2 SDE2 SDK2 SDR39U1 SEC14L1 SEC14L5 SEC16A SEC31B SEC61A2 SEC61B SEL1L3 SELENBP1 SERINC5 SERPINB6 SERPINE1 SERPINE2 SETMAR SEZ6 SF3B2 SGTA SH2D2A SH3BP5 SH3PXD2B SHFL SHMT1 SIAH2 SIDT2 SIGLEC14 SIKE1 SKAP1 SLAMF1 SLBP SLC12A8 SLC14A1 SLC16A11 SLC16A14 SLC17A5 SLC17A9 SLC1A7 SLC22A15 SLC22A31 SLC25A39 SLC27A2 SLC29A1 SLC29A3 SLC2A6 SLC30A6 SLC35D4 SLC35E2B SLC37A1 SLC37A4 SLC38A10 SLC41A1 SLC4A11 SLC5A3 SLC68A1 SLC7A5 SLC9A8 SLCO4A1 SLFNL1 SLIT1 SMG7 SMG8 SMIM20 SMIM24 SMIM26 SMIM3 SMIM35 SMIM5 SMTN SMURF1 SMYD4 SNAI3 SNN SNX19 SNX20 SOCS1 SP110 SP140L SPACA9 SPARC SPATA24 SPATS2 SPC24 SPDL1 SPDYE1 SPESP1 SPHK2 SPINK2 SPINT1 SPOCD1 SPOCK2 SPRED3 SPRYD7 SPSB2 SPTA1 SPTAN1 SPTBN5 SQLE SREBF2 SRGAP3 SRP68 SRR SRSF7 SSTR3 ST7 STAU1 STIM1 STMN1 STON1 STT3A SUFU SULT1A2 SUN1 SUPT7L SURF4 SURF6 SUSD1 SUSD3 SYK SYNGR1 SYNPO SYNPO2 SYT17 TACO1 TAGAP TANGO6 TBC1D10A TBC1D15 TBC1D2 TBC1D31 TBCC TBL3 TCF25 TCIRG1 TCN2 TDP2 TDRD7 TEAD2 TEDC2 TEF TERF2 TET3 TEX9 TG TGFB1I1 TGFBR1 TGIF2 THAP6 THEM4 TIE1 TIGD1 TIMM44 TINCR TIPE2 TK1 TKT TLE2 TLN2 TMA16 TMC8 TMCC2 TMCO4 TMEM107 TMEM127 TMEM230 TMEM231 TMEM243 TMEM250 TMEM268 TMEM44 TMEM52B TMEM62 TMEM87A TMEM91 TMPRSS6 TMUB2 TNFRSF10A TNFRSF13B TNFRSF13C TNFRSF8 TNFSF12 TNFSF15 TNPO3 TNS2 TOGARAM2 TOMM7 TOP2A TOPORS TP53BP2 TP53I3 TPCN1 TRAF2 TRAP1 TREML1 TRERF1 TRIM16 TRIM24 TRIM35 TRIM37 TRIM4 TRIM46 TRIM56 TRIM58 TRIM7 TRMT10C TRMT6 TRNP1 TROAP TSKS TSLIG2 TSPAN16 TSPAN18 TSPAN33 TSPYL1 TSR1 TTC24 TTC39A TTC7A TTPAL TUBB4A TUBG1 TUBGCP4 TXNL4B TYW2 UBE2B UBE2E3 UBE2J2 UBFD1 UBOX5 UBR5 UBXN10 UCK2 UFD1 UHRF1 UNC13B UPF3A UQCC2 USP14 USP51 USP6NL UTP6 UVRAG VAMP5 VANGL1 VAPB VAV2 VIPR2 VMA22 VMO1 VPS26C VPS53 WDCP WDR20 WDR25 WDR31 WDR74 WDR81 WEE1 WNT10B WNT7A XCR1 XPO7 XRCC3 XRRA1 YAE1 YEATS4 YJEFN3 YOD1 YY1AP1 ZBTB11 ZBTB46 ZC3H10 ZC3HAV1L ZC3HC1 ZCCHC14 ZCCHC24 ZDHHC12 ZFP37 ZFP69B ZFTA ZFYVE19 ZFYVE28 ZIK1 ZKSCAN5 ZNF142 ZNF16 ZNF174 ZNF175 ZNF226 ZNF230 ZNF276 ZNF284 ZNF300 ZNF317 ZNF32 ZNF331 ZNF33A ZNF347 ZNF391 ZNF442 ZNF480 ZNF507 ZNF526 ZNF530 ZNF558 ZNF559 ZNF561 ZNF576 ZNF577 ZNF581 ZNF586 ZNF597 ZNF600 ZNF605 ZNF614 ZNF627 ZNF629 ZNF641 ZNF646 ZNF649 ZNF665 ZNF677 ZNF77 ZNF771 ZNF778 ZNF785 ZNF79 ZNF831 ZNF844 ZNF879 ZRSR2 ZSCAN21 ZSCAN9 ZSWIM4 ZSWIM7
Column: mmc2.xls-Table_S15-Supplementary_Table_S15_The_genes_regulated_by_susceptible_SNPs_in_blood

Genes (315): ABAT ABCA4 ABL1 ABT1 ACKR2 ACSL3 ADAM19 ADCY8 ADRM1 ANO2 ANXA6 APLP2 APOBEC3F AQP1 ARHGAP8 ARID1B ARL6IP5 ART3 ATF5 ATP5MG ATP6V1B2 ATP6V1D ATP8A2 ATPAF1 B3GNT5 B4GALT7 BCAS2 BICDL1 C17orf75 C1QBP C1RL CACNA1C CAPN2 CARMIL1 CARMIL2 CASP7 CBX6 CCDC163 CCDC32 CCDC57 CCDC9B CCNJ CD44 CD9 CDKL2 CEND1 CFAP91 CFAP97 CHAF1B CHEK1 CHLSN CLN6 CNDP1 CNOT7 COG5 COLQ COMMD2 COTL1 CPNE3 CRB2 CREBZF CRHBP CSF1R CSKMT CYFIP2 CYP3A5 CYSLTR2 DCLRE1A DCPH1 DCUN1D2 DDRGK1 DDX60L DENND2A DERL2 DKK3 DLL4 DLST DNAH2 DNAJB12 DNAL1 DNM3 DOCK1 DPY30 ECSIT ECT2 EFNA3 EIF5A2 EMC3 EME2 ENAH EPG5 EXO5 EXOC1 FAM120A FBXW8 FGD1 FNBP1L FOSL2 GAD1 GALNT18 GBP2 GOLGA7 GOLM2 GPR160 GPR87 GPRIN1 GRAMD2B GRID2 GRM3 GSTM3 GTF2E2 GTF3C4 H2BC12 HACL1 HCFC1R1 HCK HNRNPUL2 HSDL1 IGDCC3 IGFBP7 IL17RD INA ITPA ITPRID2 JAGN1 KCNA5 KCNAB2 KCNH5 KCNQ3 KDM5B KHDC1 KIF14 KIF20A KIF26A KLF5 KLHL21 KLHL36 KMT2D KPNA3 KRT8 LACTB LAMA3 LIN37 LMTK2 LZTS3 MACF1 MAML1 MAP1LC3B MAP7D2 MGA MGAT5 MIEN1 MORC3 MRFAP1 MRPS25 MSANTD3 MSI1 MTCL2 MTF2 MTFR1 MTMR3 MYH3 MYO1E MYO6 N4BP1 NAV1 NBL1 NDRG2 NDUFV1 NELL1 NLRP3 NPIPB11 NPM3 NRP1 NSD3 NT5C2 NUDT13 NUDT9 NUP50 OARD1 OLA1 OSBPL9 P4HTM PARL PARP4 PARVG PCED1A PDCD2 PDGFB PDZD7 PECAM1 PEX2 PFKFB4 PGGT1B PGK1 PIGC PIK3IP1 PIP4K2A PIP5K1C PLB1 PLEK PLEKHA6 PLEKHH1 PMM2 PPARG PPIA PPP1R12A PPP2R5A PRDX3 PREB PRR14L PRUNE2 PSMC1 PSMD7 PTHLH PTPN2 PTPRN2 PTPRR RABIF RACGAP1 RAPGEF1 RBAK RBKS RBMX2 RBP7 RCBTB1 REXO4 RFC2 RMDN3 RNF169 RNF185 RNF6 RRAGA RUSC1 RWDD1 SACS SAMHD1 SCNM1 SEH1L SEPTIN11 SEPTIN4 SERTM1 SETDB2 SH2D4A SHISA5 SHKBP1 SIRAL2 SLC12A8 SLC29A3 SLC38A10 SLC4A11 SLC6A13 SLC7A2 SNN SNTB2 SOX30 SPARC SPDYE3 SPTLC2 SRR SSH2 SSH3 STAMBP STAMBPL1 STIL STK32C STMN3 STMN4 SUDS3 SWSAP1 SYNPO SYTL2 TACC2 TAGAP TAX1BP1 TCEAL8 TCOF1 TEKT2 TFRC THG1L TMEM101 TMEM87A TOMM22 TRAK1 TRAPPC4 TRIAP1 TRIM35 TRIM44 TRIM5 TRIM7 TSACC TTC39C TWNK TXNDC11 UPP2 USP15 USP2 VAV2 VDAC2 WDR45B WNT5B XPNPEP3 ZIK1 ZKSCAN2 ZMYND12 ZNF391 ZNF449 ZNF487 ZNF600 ZNF626 ZNF627 ZNF638 ZNF737 ZNF785 ZNRD2
Column: mmc2.xls-Table_S16-Supplementary_Table_S16_The_genes_regulated_by_susceptible_SNPs_in_brain

Genes (321): AARS1 ABCD3 ABCD4 ACCS ACOT7 ACSL3 ACTR1A ADAMTS8 ADIPOR2 AHNAK AKT1S1 ALDH1A2 ALDOC ALMS1 ANKRD1 ANKRD13A ANTXR1 AOC2 AP1S3 APH1B APLP2 ARFIP2 ARG2 ARHGAP1 ARHGAP33 ARHGEF40 ARMH3 ASPG ATAD3A ATP2A1 ATRNL1 BANP BEAN1 BFSP1 BORA BSCL2 BTBD1 C1QL1 C1R C1orf216 CACNA1H CAND1 CARNS1 CCDC82 CCDC9B CCNB1IP1 CCND2 CCT3 CDK10 CEBPZ CHN1 CKAP2L CLBA1 CNDP2 COG1 COL4A1 COPS7A CORO1C CPT1A CPT1C CRABP2 CTF1 CTSK CUL4A DCTN5 DDX27 DNAJA2 DNMBP DOT1L DPF1 EBF4 EBPL ECSIT EFNA3 EIF2B2 ENDOU EPC1 EPS8L2 ERG28 EXOC6B FAHD1 FBRSL1 FBXL19 FBXW4 FOXJ3 FOXM1 FOXO6 FRRS1 FURIN GALNT16 GCLM GCN1 GGT7 GINS3 GLMP GPBP1L1 GPI GPX7 GRIN2D GYS1 H2AC25 H2BC21 HDLBP HECTD2 HIC1 HIF1AN HNRNPF HSDL1 HSPG2 HYOU1 IAH1 IDH3B IFT52 IGLON5 IGSF3 IKBKE INAFM2 IPO7 ISCU JPT2 KAT8 KCNIP2 KCTD5 KDM5B KLF6 LAD1 LDLRAD4 LIG1 LPAR2 LPIN3 MAP1A MAP4K3 MBTPS1 MEGF6 METTL13 MIB1 MISFA MMP24 MOK MOV10 MPP3 MPV17L2 MRPL33 MRPS23 MSS51 MTIF3 MTLN MTPAP MVK MYG1 MYL2 MYO1F NCOR2 NDRG4 NDUFS7 NECTIN1 NEK2 NFIC NHERF2 NIPAL3 NLRC5 NPM3 NR1D1 NSRP1 NUBP1 NUCB1 NUDT5 NUP107 NUPR1 NUSAP1 OBSCN ORC1 ORMDL2 OXA1L PABPC1L PACSIN3 PAQR6 PBXIP1 PDCD11 PDE8A PDPK1 PEAK1 PELP1 PHF13 PIGS PIMREG PLCE1 PLIN4 PLPP3 PLPPR3 POLE POLR1B PPFIA4 PPP2R5C PRDM16 PREX1 PRKACB PRKCH PRR11 PRR36 PSMD4 PVR PYCR2 RAB20 RAB21 RAMP1 RANBP2 RASD1 RASSF8 RBBP6 REL RHOC RIMBP2 RNASE1 RND1 RPRD2 RRM2 RSAD1 RTEL1 RTN4 RUSF1 SCD SCG2 SCUBE2 SCYL2 SDHB SELENBP1 SEMA4C SESTD1 SETD1A SEZ6L2 SFSWAP SH3PXD2A SHC2 SIAH1 SLC16A3 SLC25A33 SLC35A3 SLC37A4 SMG5 SMG9 SMNDC1 SMPD1 SMPD4 SMYD3 SNN SOCS1 SPAG5 SPOCK2 SPON1 SPSB2 SPTBN2 SPTBN5 SRCAP SRP14 STMN1 STN1 STRA6 SULT1C4 SUPT16H SUPT5H SWAP70 SYT11 SYT2 TAF5 TBC1D15 TEAD2 TEFM TFAP4 THAP12 THUMPD2 TK1 TLE5 TMCO4 TMED5 TMEM178A TMEM204 TMEM9 TMT1B TNRC6C TOX4 TPD52L2 TPRG1L TPX2 TRAF4 TRAP1 TRIP12 TRMT1L TROAP UBAP2L UBE4A UNK USP6NL UTP18 VAMP2 VAMP4 VDR VSIR WDR18 WDR43 WDR73 WNT5B WWOX YARS1 YES1 YIF1A ZBED5 ZCCHC14 ZDHHC20 ZDHHC5 ZFP69B ZHX3 ZNF140 ZNF263 ZNF469 ZNF497 ZNF518A ZNF75A ZNF84 ZNF93 ZPR1
Column: mmc2.xls-Table_S17-Supplementary_Table_S17_The_genes_regulated_by_susceptible_SNPs_in_heart

Genes (522): AAK1 AASDH ABCE1 ABL2 ABLIM1 ACKR2 ACO1 ACOT13 ACTB ACVR2B ADGRD1 ADI1 ADPRH AFAP1L1 AGGF1 AGL AHCTF1 AHCY AIF1L ALDH18A1 ALPK2 ALPL AMPD3 AMPH ANKLE2 ANKRD13A ANKRD18A ANO10 ANP32A ANXA9 AP1M2 APOBEC3F ARHGEF2 ARHGEF37 ARHGEF4 ARID3A ARL8A ARL9 ARMC9 ARRDC2 ATF5 ATP12A B3GNT5 B4GAT1 BAIAP2 BARX2 BATF3 BCAN BCAR1 BCAR3 BCL2L15 BCOR BIRC5 BLOC1S5 BMPER BNC1 BORCS7 BRD3 BRI3 BRI3BP BTN2A2 BUB3 C11orf16 C12orf43 C1S C1orf216 CA8 CAB39L CALHM2 CAMK2N1 CAPN8 CARMIL1 CBX7 CCDC138 CCDC186 CCDC3 CCND3 CD274 CD44 CD55 CD58 CDC25C CDC45 CDH6 CDKL2 CDKN2B CDKN2C CDR2 CELF2 CENPA CENPP CFAP20 CFLAR CGAS CHFR CHGB CHRNB1 CHST11 CILK1 CKAP5 CLDN6 CLUL1 COA8 COL8A2 COMMD1 CRACD CRLF1 CRYZ CTBP2 CTSK CUL3 CXCL16 CYB5B DCTPP1 DDAH1 DDN DDX5 DENND2A DENND4A DENND5A DEXI DHTKD1 DIDO1 DLD DLL4 DLX3 DLX4 DNAH14 DNAL1 DNM3 DPH5 DR1 DSTN DUS4L DUSP10 DUSP15 DUSP5 DUSP6 DYNLL1 E2F8 EEF1A1 EGR2 EIF2AK1 EIF2AK2 EIF3D EIF4B ELP5 EME1 EMP2 ENG ENTPD5 ENY2 EPHB1 EPHB4 EPHX1 ERP29 ESAM ESRP1 ETAA1 EVA1C FADS1 FAM151B FASTKD5 FBLN7 FBN2 FCN3 FGFR1 FHL2 FKBP1B FLT4 FMNL1 FN3KRP FNBP1 FNDC3A FOSL1 FOSL2 FOXE1 FPGT FREM2 FST GANC GDF9 GINS2 GLRB GNAL GOLGA1 GPR176 GPRC5A GPX3 GPX7 GRIN2D GRIP1 GSTO1 H2AX H2AZ2 HACD4 HBEGF HEG1 HELZ HLCS HNRNPC HNRNPL HOXA5 HPCAL1 HSD17B6 ICAM2 ICMT IFIT5 IFRD1 IGF2BP3 IGFBP4 IL10RB INA INAFM2 INPP5B IRAK2 ITPRIPL1 ITSN1 JPH3 JPT1 KALRN KANK2 KBTBD6 KCNG1 KCNMB4 KDM2A KDM2B KGD4 KIAA0753 KIAA1958 KIF9 KLF11 KLHDC10 KLHL18 KMT2A KPNA5 KRIT1 KRTCAP2 LAMP3 LARGE1 LATS2 LBH LDAH LDLR LIPT2 LMTK2 LRP4 LRPPRC LRRC42 LRRC8A LYSMD1 MAFF MAP3K5 MARCHF3 MCAT MCF2L2 MDH1 MECOM MED17 MEIOC METTL3 METTL6 MEX3A MEX3B MEX3D MGAT1 MGME1 MICAL2 MICOS10 MIEN1 MLKL MMP10 MMP25 MMRN2 MPPE1 MTHFSD MUC1 MUL1 MYLK MYO18A MYO1D MYO1E N4BP1 NCAPG2 NCOA6 NDUFS3 NECTIN1 NFATC2IP NFE2L3 NFIX NFKBIZ NHLRC1 NLRC4 NLRC5 NPHP1 NR4A3 NRARP NSD3 NSUN4 NTNG2 NUBP1 NUCKS1 NUDT13 NUSAP1 NXPE3 OASL OMG OTUD3 PABIR3 PABPC4 PARP12 PARP4 PCED1B PDCD4 PDCD7 PDE4A PDGFB PDPR PFKFB4 PGAP4 PGM5 PIERCE1 PITRM1 PIWIL4 PKIG PKNOX1 PLA2G4C PLB1 PLD1 PLD6 PLEKHA4 PLEKHH1 PNPT1 POLDIP3 POLE4 POLN POLQ POLR2G POLR2J3 PPARGC1B PPFIA4 PPP1CB PPP3CC PPP3R1 PRDM16 PRDM8 PRKCH PRKD1 PRNP PROSER2 PRSS16 PTPRJ PTRHD1 QPRT RAB3B RAB6B RAB7B RAB8B RABGAP1L RBM14 RBPMS RCL1 RFTN1 RHBDL3 RHPN2 RMC1 RNASE1 RNASEL RND1 RNF114 RNF152 ROM1 RPL22L1 RPL5 RPUSD4 RUBCN SARM1 SBF2 SCLY SCMH1 SCN4B SCRN1 SEC14L1 SEL1L SELENOI SEMA4G SEPTIN11 SERPINE1 SERPINF1 SETDB1 SETDB2 SETX SEZ6L2 SF1 SHMT1 SIDT2 SKIDA1 SLC17A7 SLC25A38 SLC26A4 SLC2A6 SLC34A2 SLC35E3 SLC35F2 SLC43A2 SLC44A3 SLC6A4 SLCO4A1 SLF2 SMARCAD1 SNAP23 SNED1 SNN SNRK SNU13 SPAG5 SPARC SPC24 SPECC1L SPG11 SPINK5 SPMIP8 SRGAP3 SRPRA SRR SRSF1 SRSF2 SRSF7 SSC4D ST3GAL3 STAT2 STMN1 SULT1C2 SYNE3 SYNPO SYPL2 TACC1 TALDO1 TATDN2 TBC1D7 TCOF1 TET3 TEX14 THBS2 THBS4 THOC3 THRB TIGD3 TIGD7 TLK1 TLL2 TLN2 TM6SF1 TMEM106C TMEM116 TMEM158 TMEM163 TMEM217 TMEM43 TMEM62 TNFAIP2 TOE1 TOX4 TPPP TRAF3 TRIM16 TRIM38 TRMT61B TSPAN10 TSPAN33 TTC32 UBE2D4 UBE2F UBE2I UCHL1 UNG UQCRHL USP42 UTP14A UVRAG VDR VEGFA WARS1 WDR26 WDR31 WDR5 WEE1 WNT10B WRNIP1 XPC XPR1 XRN1 YEATS2 YRDC YY1AP1 ZDHHC14 ZFP62 ZFYVE26 ZNF200 ZNF253 ZNF274 ZNF280C ZNF280D ZNF281 ZNF350 ZNF391 ZNF439 ZNF487 ZNF493 ZNF552 ZNF562 ZNF597 ZNF713 ZNF714 ZNF776 ZNF778 ZNF839 ZNF84 ZNF880 ZNF891 ZNFX1 ZNRF3
Column: mmc2.xls-Table_S19-Supplementary_Table_S19_The_genes_regulated_by_susceptible_SNPs_in_lung

Paper: PMC10904281 (part 3 of 4)
